Source: Rummagene, which extracts columns of genes from supplementary tables. Genes are given as human symbols even where the study used another organism, and not in the table's order.

Genes (9): APC, USP29, MGMT, MEST, GNAS, KMT2C, PEG3, IGF2, ELF3
Column: supp_gkv867_nar-01327-h-2015-File008.xlsx-Sheet1-Gene
Caption: SUPPLEMENTARY DATA

Genes (42): NDN, APC, EGFR, IGF2, GRB10, RASGRF1, GNAS, PDGFRA, IGF2R, CDKN2A, PLAGL1, PEG10, UBE3A, DLK1, MGMT, GATA3, HLA-A, KMT2C, NOTCH1, BRCA1, PHLDA2, PTEN, KEAP1, PEG3, TP53, SNRPN, CDKN1C, MAGEL2, RUNX1, ELF3, USP29, PIK3CA, CHEK2, NNAT, RB1, CTNNB1, SGCE, IDH1, TBX3, KCNQ1, KRAS, MEST
Column: supp_gkv867_nar-01327-h-2015-File009.xlsx-Sheet1-Imprinted_genes
Caption: SUPPLEMENTARY DATA

Paper: PMC4678850
